Paper: PMC11648975 (part 2 of 2)
Gene lists read by software from the paper's tables and supplementary files (Rummagene). Names were converted to human gene symbols, whatever the organism studied; row order is not kept.

Column: peltan_et_al_2023_ms_data_full_cwad076.xlsx-mAb_compare_IP-MS_LFQ_Imputed-Gene_names
Genes (2243): CCT6A, GLRX3, PLAA, WASL, PRR14L, PFN2, HBS1L, ILKAP, SNRPB2, PRRC2C, RAB6A, CBX5, TALDO1, PRPSAP1, BUD31, CCDC9B, RDX, AKR1C2, NSUN5, USP14, PDIA6, CEBPZ, DBT, MCRIP2, CLPP, PCBP2, PCDH15, RRM1, LGALS8, SMARCA1, DCK, EPPK1, RCC1, SUMO1, EEF1D, SMC2, HDAC2, CDC23, SYNM, IWS1, NUP62, HNRNPU, RTN4, PRPF19, WDR33, CDC73, H1-1, H1-0, ZC3H11A, PKM, XPOT, SMARCE1, SMC1A, RBM12B, APRT, CKAP2, DHX57, LUC7L3, RTL8C, SCAF1, MRTO4, TXNRD1, RPL5, LSM14A, MRPL39, TDRD3, CNOT10, ZNF512, RFC3, RBM34, NGDN, IDH2, RPS19, RPS18, HIBADH, GLE1, ATP6V1A, TES, MCM3, PIP5K1A, ASF1B, BST2, BLVRB, PDCD11, RAB2A, TRIM25, SNX1, PGAM1, CLASP1, TPM1, CCT5, TRIM26, H1-2, SEC11A, CBR1, EIF3K, HERC5, VDAC2, LSM14B, SMC4, HEBP1, MRPL51, XRCC4, NCAPG2, CIRBP, ORC2, NOL10, GLYR1, VASP, SHTN1, RPL14, NPEPPS, CDK5RAP2, CAMSAP2, P4HA2, DDX6, PTGES3, SNW1, RPF2, BRPF1, PCF11, ATXN2, PRPF38A, SNX3, GTPBP1, SRM, RPL28, ATP5F1B, TECR, PSMD12, MTREX, GCN1, STIP1, ZCCHC8, RTCB, TUBA4A, XPC, DYRK1A, SF3B6, ERC1, AFF4, FERMT2, PSMD3, NES, RPS29, BCAS2, CSE1L, PSMD1, KPNB1, ARL6IP4, RPL26, CENPB, RAP1GDS1, MYO1B, TFB2M, RRP1B, KHDRBS3, PPFIBP1, MRPS31, OTULINL, GPATCH8, P4HB, RPS14, RACK1, C12orf43, MGST3, NOL11, SQSTM1, DAZAP1, NCAPH2, RBMX2, AGAP3, CNOT12, MAGED2, NTHL1, EDIL3, PSMC1, GSPT1, PTPN1, PPA2, CRYAB, TRA2A, XAB2, DSP, LRRFIP2, ACIN1, AK6, TWF1, POM121C, KIFC1, EIF2AK2, RBM17, FSCN1, TRIO, MECP2, PAK1IP1, MYO1C, NOP14, SERPINH1, NUP42, DDX39A, RPL35, ACSL3, KMT2C, RPL36, GCLM, PC, NCAPH, SNRPA, PRRC2A, SON, PPP1CB, UNC45A, EPB41L2, SLC27A4, CD2BP2, PPIL1, ERH, HSPA5, APEX1, NOC3L, SYMPK, NIFK, GTF2H3, RIC8A, CPNE1, PHF3, SLC38A5, MMS19, COBL, FAM120A, MYO18A, AGO2, ARPC3, EIF2AK4, PSME3, FAU, ARF5, TFG, RABEP2, PPP1R9B, PLS3, PHF10, ALYREF, PDHB, RPS25, SYNE2, SRP68, GPC1, RAB31, AHNAK, NOC4L, PAXBP1, THOC5, CARD6, PLA2G4A, POLR2B, AP2A2, KIF1B, POLB, RPL7L1, MGST1, SSRP1, CDH13, TUBB4B, PIEZO1, HNRNPA0, DDB1, BOLA2, COPA, POFUT1, PFKM, VWA8, DUSP12, EIF3E, EXOC2, VPS35, SCRIB, MRPL9, CHAMP1, COPS3, MED4, VDAC3, PQBP1, DYNC1LI2, MRPL13, RPL27, PICALM, HPF1, SSBP1, ANKFY1, RBM27, MORC2, SAFB, SLC3A2, SLC6A9, ITPR1, PRPF4, TRNT1, SMC3, PARK7, CTNNA1, SF1, CAD, RNPEP, ZNF638, NTMT1, CTBP2, PSMC6, CMAS, BAG1, CCDC137, EFR3A, BTF3, SRRM2, H4C1, SRP14, BRIX1, KDM6A, GSTK1, NACA, IMPDH1, TGFBI, NOP58, DPYSL2, TRIP13, COASY, DRG1, RPL32, TUBA1C, POLR1G, PRDX2, CDK9, TNS3, SPTBN2, CASP8, TWF2, VPS35L, LARP4B, ARMC6, CMTR1, ABLIM1, TBL1XR1, ACTN4, SLC25A10, PLOD2, IFITM3, ITPR3, RAVER1, UBA6, H1-5, MUC1, EFTUD2, MYADM, JMJD6, SARS2, ACO2, MRPS12, PPP1R9A, PGK1, FXR2, TOP2A, SCRN1, RPL26L1, LEMD2, PRKACA, NCOA2, CTBP1, TMEM59, PUS1, PTBP3, CAVIN1, MLLT1, AGO3, CANX, ILF3, ARID1A, DIAPH3, OTUD4, CNN1, ALG1, PRP4K, ANXA1, AP3D1, PHF6, STUB1, IFRD1, MRPL20, HSPB1, TOMM70, NCBP2, POLD1, MSI2, LAS1L, RPN1, EPHA2, MRPS9, COL5A1, DNAJA1, AP1M1, CSK, ZFR, SAFB2, NUP88, RPRD2, PA2G4, RPS27, VAT1, DIMT1, MYG1, ANLN, NONO, UTP11, NUP133, PPP2R5D, ZNF185, HDGF, SEC24B, PPIL4, MAP7D2, AK1, TRIM33, PFN1, BUB3, BAX, PWP1, HTATIP2, PMM2, CREBBP, PUM1, MRPL16, PSMG1, PIR, IPO13, TIMM21, ARFIP2, MRPS27, ORC3, RPL22, HSD17B12, NYAP2, LETM1, NNMT, XRCC5, NAT10, DOCK10, CLTB, GTPBP10, WDR82, SAP18, RBBP7, SMARCA5, MRPL47, UQCR10, RSL1D1, UIMC1, BAG2, ERAL1, NHEJ1, GRSF1, NUP188, RPS6KA3, TSLIG3A, RPL4, AKAP9, RAB34, TLN1, RRP1, VWF, HMGA1, PRPF6, TRIP4, TJP1, TUBB, RBBP6, LMNB2, PRPF40A, EIF4G3, TMEM165, GNAI1, UGDH, PPIG, CLASP2, YTHDF1, STAG2, SDHA, COPB2, NFS1, HNRNPDL, KRI1, SMARCA2, NOTCH2, YARS2, EIF3B, CSTF1, ECPAS, CCT4, LXN, RBM14, ATXN10, DCAF7, ANXA3, DDX23, WDR77, SNX4, EHD4, MRPS2, CCDC86, FNDC3B, TNPO1, SNAP23, RAB1A, MRPL23, UPF1, PALLD, CAPN1, AHCY, UTP15, TIMM44, HSPB8, SPTAN1, TRMT112, APOOL, MSH3, MDH2, ELAC2, ATIC, POGZ, GET4, RBMX, G3BP2, CISD1, PSMD11, DNAJB12, LARP1, CRK, DHCR24, PPP6R3, NCLN, RPL17, JAGN1, EIF4A1, RBM15, MRPS30, SYNPO, CPT2, SNX6, LARP4, MCM3AP, ZC3H7A, RPL13A, NUDCD2, DHX36, FLOT1, TXLNA, PHF14, PXDN, RAI14, NSF, CHERP, SRSF2, LPL, SYNE1, SART3, NDUFS3, SSR4, SUCLG1, RBM3, RAB7A, CDIPT, IARS1, HCCS, ARPC1B, LTV1, YBX1, EIF4A3, RAB14, CRNKL1, ERP29, FN1, PMPCA, NUCLEOLIN, PGRMC2, WDR74, PSMD13, EHD2, HEATR1, WDR75, CSNK2A2, SF3A2, PHC2, KPNA1, RNF20, OAT, TNPO3, DNAJA2, MRPL44, TUFM, APTX, DCD, MPHOSPH8, SNRNP70, RBM6, MAP7, ALDH18A1, MISP, SACK1H, BASP1, SNX9, ADARB1, ZNF207, CPT1A, GFUS, DPF2, PDE3A, NFXL1, FBL, CTNNB1, CAPG, SMARCB1, PGM3, PUF60, APOL2, BLVRA, MARK3, DES, CALR, ARPC5, KPNA3, FAF2, CWC15, MYL6B, XPO1, ABCB6, RPL18, PDIA3, NCBP3, ZC3H7B, PEAK1, ZFHX3, TXNL1, HACD3, PELP1, SLC16A1, GRPEL1, SLC39A7, PPP1R13L, ELP1, UBAP2, RAB11FIP5, HNRNPA2B1, SMC6, CRIP2, PTMA, NASP, PRPF38B, RPL15, UQCRC1, DCAF13, CDH2, ACTL6A, PTCD3, ATP5F1D, NUDC, MBOAT7, ANXA6, PPP1R18, PAIP1, PAFAH1B3, TOP2B, ATRX, SPECC1, NUP98, TMPO, RPL6, ARPC2, RANBP2, ARHGDIA, CBX3, EXOSC2, MRPS34, KDM3B, GTF2I, HLA-C, REPIN1, NSUN4, UCK2, NSRP1, SS18, MAGT1, ACOT9, ARL8B, PRKDC, CACNA2D1, CUL4B, CMPK1, DHX38, SNRPE, RRP8, ADD1, LAMC1, RRP7A, IFT25, PSMC5, SRRM1, YLPM1, UBA1, EIF2S1, CORO2A, ICMT, EED, CNOT9, RPS13, PSMA1, SERBP1, AKAP8L, PRRC2B, S100A10, WDR36, HNRNPK, AATF, PTGES2, BCKDHA, PMVK, DNAAF5, SEC22B, TARDBP, RAD50, TMEM201, PLOD3, ASNS, MTDH, SMN1, AARS1, NCAPD2, MOV10, WDR1, VRK1, MED24, ASCC1, PPP1R10, WDR3, SEC31A, TRMT10C, ASH2L, POLR1F, HNRNPA1, RICTOR, RIF1, CHCHD3, RANBP1, EIF3D, MRPL42, CHAF1A, AFAP1, RRP15, MRPL37, THRAP3, C1QBP, CKAP4, EPHX1, TPM4, USP36, RPS28, SLC1A5, RC3H2, NAA50, DCUN1D5, CCDC124, POLR2A, MAP7D3, RAB9A, AKAP8, HIBCH, DDX21, AK3, RAB13, NOP9, NOL8, DST, SEC24C, RPL23A, GTF2F1, MED15, DIS3, HIRIP3, HSPD1, SAMHD1, SUGT1, LIMA1, IMP3, AIFM1, ACAD9, TUBA1B, IDH1, VDAC1, YWHAZ, RPS15A, TMEM209, SHMT2, CDK4, FKBP3, EXOSC8, RHEB, ATP5PD, COPS4, PABPN1, GAPDH, NSD2, DSG2, TEFM, CAPZA1, EIF6, COL12A1, RCL1, TJP2, KHDRBS1, SPTBN1, GIPC1, NMD3, DHCR7, UNC13D, HINT1, XRN1, HTATSF1, ELP3, RER1, PTBP1, SKP1, TNS4, IMPDH2, ECI2, SLC7A1, DDX5, GAK, FMR1, NOL6, DDX1, CTNNBL1, JPH1, PIP4K2C, CD44, ROCK2, C19orf53, EIF3A, ABCE1, RPL21, SREK1, PELO, CLPX, ZMYM4, TAGLN, LRRC8D, DNMT1, UTP18, STXBP1, NOC2L, DDX54, CLIC1, COIL, ISY1, DAP3, MAK16, G6PD, PPP2R2A, UTP20, ASPH, BAG3, AKR1A1, NOL7, MYO10, TRA2B, EP300, FUS, CCT7, TMEM263, SUN2, ACOT7, HDAC3, AP1G1, RPP30, PSMA4, PPIA, KLHDC4, KTN1, DOCK11, MSH6, GNAI3, MRPL24, GNAI2, BCL7B, ERLIN1, PPP2R1A, STT3A, IVD, ETF1, TEX10, TSN, TKT, SNX2, DNAJC13, UTP3, COLGALT1, HUWE1, DAPK3, NIP7, CLPTM1L, AAR2, NUP85, PHIP, INTS13, SRRT, PPP1CC, ATP6V1H, PARN, EIF3G, DNAJA3, HCFC1, PSMD8, RPL23, HNRNPH1, BLM, FHL1, YWHAB, PSMA5, PPHLN1, EXOSC9, VAPB, HNRNPH3, MRPL4, HMG20A, POLDIP2, GEMIN2, NPM1, PALMD, EIF2A, ATAD2, BOP1, RO60, UBA2, STAU1, GPX1, BAZ1B, IARS2, EML3, SUPT16H, RPS20, PSMC4, RFC5, CNN2, PSAT1, OGT, TAOK1, RPL35A, ZC3H18, EDC3, FARP1, MIDEAS, ARGLU1, ATAD1, NVL, TMEM33, MYH14, POP1, SPATS2, NDUFC1, RPS3A, SRSF4, RBM45, MRPL3, SNRPD2, NADK2, TCP1, SF3B2, PRKRA, AURKB, CERS2, EHMT1, TRMT1, EARS2, CHD1, RUVBL1, HNRNPM, CLTA, RPTOR, THOC6, YTHDC2, MYOF, RBMXL1, MRPS7, TAF15, DLD, SS18L1, YTHDF2, STOM, HDGFL2, TOP3B, GALNT2, GSK3B, FASN, RCC2, PGM1, MRPL19, RPL27A, ANP32E, PRPF3, SHCBP1, FKBP10, RNF213, MAP1B, ACTR1A, MYL6, CDC27, ILK, PPIB, IPO4, ZC3H15, RFC4, GNAS, TPX2, ZC3HAV1, NCAPD3, MPRIP, ELOA, VCL, FLNB, CORO1B, TASOR, LEO1, EMG1, RPS15, CCAR1, TIMM50, PDLIM7, DDX24, FARSB, DDX27, ZC3H13, RHOT2, GATAD2B, SNU13, DEK, MARK2, HSP90B1, PDHA1, DDX31, SLC2A1, KDM1A, PLRG1, DUT, SLX9, CHD3, ALDH2, FANCI, MEPCE, RPS23, TTLL12, KIF23, EXOSC3, XPO7, INTS1, INTS7, ACBD3, ZBTB7A, EIF5B, SAMD9, BCLAF1, RCN1, MTCH2, NCAPG, DCTN1, GUK1, RACGAP1, KIF1C, CRTAP, USP39, RAB21, AFG3L2, VCP, GTF2H1, KHSRP, HSD17B11, SNRPD3, ZNF345, MRGBP, SAE1, PPP1CA, NME1, ZNF106, NQO1, TPM3, OXSR1, RPS24, KDM2A, PSMD2, MACROH2A1, DARS1, CPSF4, CACYBP, MRPL21, DDX41, IMP4, RBM4, GNL3, RBM39, CTTN, EWSR1, SRP9, CDC5L, RPS17, RPL19, SENP3, DLST, PRPF31, MKI67, COL4A2, COPE, SRPK1, SNRPA1, SYNCRIP, SP100, LSM8, WDR11, PRDX1, CLTC, UBR4, CAP2, AP2B1, MYBBP1A, EBNA1BP2, ADRM1, SRSF5, LMO7, ELMO2, ABCF2, RNF169, NFIC, SEC13, NT5C3A, BCKDK, CEP131, ATP5F1A, SLTM, NNT, CHAF1B, ATG9A, RPL7, TPR, EXOC4, CDC42BPA, CCAR2, GOLGB1, IQGAP1, PARVA, SF3B3, HSPE1, PMS2, DNAJB4, CACTIN, PIGK, GULP1, MAP2K3, PSMD5, FUBP1, SURF6, NUMA1, PYCR2, RPL13, MPHOSPH10, RPS4X, IDH3B, MT-CO2, SKIC3, URB1, DHX37, SLC26A6, FEN1, SEC23A, EXOSC4, NUP155, MYCBP2, ERCC3, CPSF1, DHX9, NELFE, RPLP2, RBM5, NCOA3, DDX56, SLC4A7, UBAP2L, MPST, DRG2, NUP107, G3BP1, STRAP, HNRNPA3, LEMD3, RBM28, AGPS, USP5, ERGIC1, CSNK2B, ZC3H14, SPOUT1, UACA, MAP2K2, HADH, IMMT, WARS1, KIF5B, LUZP1, TFB1M, KARS1, HELLS, NIBAN2, EEF1G, NCBP1, NOLC1, EEF1E1, ACTR3, STRN3, MRPL22, MRPL27, MYH10, DMAP1, MTA2, QNG1, GPX8, KIF2C, FIP1L1, CDKN2AIP, WBP11, AFG2A, MCM7, CMBL, SLC25A3, DHX15, ATXN2L, NXF1, CCT2, PRDX6, RBM26, HSP90AA1, DARS2, KRT18, SLC25A1, BZW1, RRP9, PDS5B, SH3PXD2B, PPL, EEF2, CORO1C, INF2, LAP3, PYCR1, VARS1, RPL11, LMF2, TARS1, TCERG1, COPS2, TNRC6B, KIF4A, CENPF, NCOA5, AKR1C3, USP7, CLINT1, RPL9, LRRC40, SLC16A3, SCAF11, FASTKD4, SLU7, ARF4, DHX16, MOCOS, RFC2, MED1, TOR4A, CBX8, ARF6, FDPS, PKP4, RPSA, ACADVL, RAB5C, PYM1, GTF3C5, NDUFB10, FGF2, USO1, PNO1, RFC1, RNH1, GSTO1, EZR, KIF20A, RPS16, C11orf98, PPIH, RAB1B, CPSF3, NSUN2, KANK2, KMT2D, TTN, NHP2, SND1, POR, MCM2, GRWD1, RIOK1, CAPZA2, RPS6, GTF3C2, MAP2K1, DDX20, ADNP, SDF4, ZNF326, SF3A3, PDCD4, DDB2, HM13, CNOT2, OSBPL8, SRSF1, SPEN, EPHA5, FKBP15, MTHFD1, CCNK, PGAM5, ATP5F1C, CAVIN3, KPNA2, CNOT7, ENOPH1, ALDH3A1, MRPL49, MRPL35, EIF4E, YWHAH, SMARCC1, TRIM3, LUC7L, HLTF, SRSF9, RPS6KA1, PALM2AKAP2, SF3A1, HYOU1, RPL10A, SLC25A6, PCMT1, CAPRIN1, CD2AP, POLRMT, WDR18, PACSIN3, ARPC4, RPL10, HAT1, ETFB, SLC25A5, MRPL50, ARID4B, TRERF1, SPECC1L, CKB, TBL3, CTDSPL2, RNPS1, RPL12, NAP1L1, MBD2, ACTN1, SMARCD1, MRPL2, DDX17, GPS1, LARS2, SACM1L, USP47, SKIC8, UTP4, PEX14, TOR1AIP1, IPO7, MRPS5, DDX51, AARSD1, HNRNPC, HMGN1, PSMC3, RPS21, TYMS, ACTR2, AP2M1, AK4, TCOF1, ATP5PO, VPS29, SRSF3, ITPRID2, MCM5, HNRNPLL, CAV1, ANXA5, HEXIM1, AFG2B, LIG4, TMEM43, PNISR, ELOC, WDR76, HSPH1, UHRF1, NDUFA6, TAOK3, CEP170, MAT2B, RAB32, NAP1L4, NHSL3, NARS1, RUFY1, YBX3, PARP12, CROCC, RBM25, SHROOM3, NAMPT, FHL2, NOP53, MPG, SRSF7, ESYT2, ETFA, IK, PLCD3, SNIP1, AHSA1, ANXA11, USP48, ENO1, EIF4G1, KLF5, PFKL, NOP10, ARL2, FUBP3, DKC1, STAU2, SMU1, USP9X, DHX33, GTF2F2, METTL13, NEXN, ZNF512B, ABCF3, SKIC2, GNL3L, RTRAF, WDR44, NDUFS2, DBNL, CARHSP1, NOL9, TOPBP1, SEC16A, TMEM63B, OSMR, TOE1, PURB, PNN, AIMP1, HP1BP3, CMSS1, WDR5, LDHA, ANKRD17, RPL29, GMPS, HELZ, EMD, ZC3H4, MSN, PPP1R12A, CELF1, CS, SCP2, RBBP5, DGKA, GBF1, NKRF, MSH2, WDR6, NDUFA9, NCOR2, PRMT1, NCBP2AS2, POLR2E, MFAP1, RPRD1B, SH2D4A, LRRFIP1, MCAT, ATP5PB, SBDS, CHTOP, THOC1, TOP1, FANCD2, NCOA4, ARID2, CTR9, HADHB, RPS5, TUBB6, MAP4, NOP2, SEC61B, UQCRC2, LAMA5, S100A7, XRCC6, GNG12, PSPC1, TCF20, LRRC59, MRPL45, PNPT1, NOP16, AKAP13, PLEKHA5, IDH3G, YWHAG, PBX1, ANKZF1, ICE1, TOMM34, ARPC5L, NEMF, OTULIN, FNBP4, NEK7, FTSJ3, LGALS3BP, HNRNPUL1, SFXN1, BZW2, SNRPF, GIGYF2, USP10, TTI1, EIF5, EIF3L, KPNA4, EIF3I, ZMYND8, PRKAR2A, ZNF318, CCT8, EIF2B3, SUPT6H, TSFM, RAD21, EXOSC6, RBBP4, DSC1, ZC3H8, CLCN7, OGFR, GFM1, UMPS, HNRNPF, CYFIP2, MYH9, DYNC1H1, SUGP2, CRAT, ANAPC1, SDCBP, CNOT1, NR3C1, TMT1A, INA, HSPA14, SDAD1, GPI, CKAP5, GET3, ARAF, ASS1, PFKP, PARP1, CLUH, EIF3H, KIF14, ACLY, URB2, SLC4A2, PES1, LDHB, MATR3, MRPL14, UCHL5, XRCC1, LLPH, UTP6, RBM8A, GALK1, METAP1, PNKP, RPL31, ACACA, ADI1, PRKCSH, IDI1, NUP35, PHLDB2, MTPN, PCBP1, EEF1B2, PHRF1, AHNAK2, GANAB, JUP, TGFB1I1, SART1, ALDH7A1, PRKACB, CWC22, SRSF11, KIAA1217, FXR1, MLH1, GLS, POLR2C, ARHGEF1, CYB5R3, AHCTF1, NUP205, HSD17B10, DHX30, PSMD14, WTAP, PPP6C, RAN, DTYMK, MRPS23, PLEC, RIOK2, PHF8, DDX55, DPM1, RAE1, TXNDC5, AQR, RPL34, ARCN1, PRMT5, NSD3, PRKAR1A, U2AF2, APC, GART, LAMTOR3, GATAD2A, SMCHD1, ESYT1, SURF4, IPO5, NSDHL, NUFIP2, MVP, ASCC3, PCNA, AP2A1, WIZ, FKBP4, BPTF, SLC7A5, IPO9, CTPS1, RRBP1, SNRPD1, PHGDH, CDC40, PAGR1, CNDP2, MCM4, U2AF1, CIZ1, ASPHD1, SPATS2L, TRIM56, LUC7L2, TELO2, MTA3, EIF4E2, HSPA4L, DLAT, DDX49, NDC1, CSRP1, MDC1, EIF3M, EPRS1, PCNT, TMEM214, CBX4, DNAJC21, LIMCH1, LASP1, EIF4G2, ZNF281, TRAF2, TMA16, PDS5A, SAR1B, RMDN3, CDK12, INCENP, YWHAQ, LSM12, C8orf33, ARHGAP21, GTF3C4, RELA, ARPC1A, RRP12, P3H3, CD59, PRDX3, TBCD, OXCT1, SEC61A1, CDK1, CCT3, PDXDC1, TNPO2, ITGB1, TRAM1, CNP, LARP7, ATP6V0D1, ADAR, HSPA4, RPLP1, ABCD1, TRAP1, SH3GLB2, SIN3A, RPS2, SAP30BP, NMNAT1, DSTN, U2SURP, HDLBP, NUP93, FAM91A1, RBM10, PAWR, ACP1, CHD4, AUP1, CALU, MAP3K20, KDELR1, UPF3B, NUP153, ATP2A2, ERLIN2, SSB, OGA, SFPQ, MRPL18, SAMM50, TP53BP1, CDCA8, SRPK2, CDKN2A, P4HA1, RUVBL2, GNL2, MRPL43, FTH1, IFI16, RPS3, VIM, JPH2, LMNA, ASCC2, FLOT2, SF3B1, MED12, DDOST, SMARCD2, RING1, KIF2A, HNRNPAB, DHFR, GRHPR, KNOP1, PIK3C2A, SETX, SNRNP200, LMAN1, RPA2, RCN2, SUPT5H, SRPRB, YTHDC1, BCL9L, SF3B4, DNAJB11, TFAM, RPL18A, MYO1E, CAPZB, ALDH3A2, NOP56, DDX42, RAB10, RNF40, LAMTOR1, DNAJC9, SMARCD3, KIAA1671, HSDL2, PBRM1, LAMB1, S100A4, POLR1C, PON2, KIFBP, SRP72, AKR1C1, IFRD2, TAGLN2, PKP3, CTNND1, PML, RECQL, DIDO1, PABPC1, UBR7, NPM3, FRG1, HNRNPH2, UTP14A, PCID2, NUP160, ATL3, WDR43, PLCXD3, LGALS3, PHB2, EXOSC7, LGALS1, NDUFA10, CSDE1, SIPA1L1, VAPA, PABPC4, BMS1, RPS11, PEG10, TMCO1, NOB1, SIGMAR1, ARID1B, PRPF8, LMNB1, MAPRE1, EXOSC10, TNRC6A, MRM3, MDN1, MAU2, DHX29, GOLGA2, KRT6B, DDX50, FKBP9, EIF2S2, GALE, DHX8, FLNC, CCNT1, TRIM28, GSTP1, ACADM, RPA1, ACSL4, PRDX4, NDUFS1, CDK5, ARHGEF2, POLDIP3, ARHGAP1, DIAPH1, MAT2A, HSD17B4, PHB1, GTF2IRD1, ERBIN, DCLK1, ATAD3A, DAB2, CSRP2, NUDT2, SCYL1, MTOR, SNX12, LSG1, FLNA, PRC1, BCL7C, TXN, DROSHA, GTF3C1, ISG15, NFAT5, HSPA8, RALY, PHF2, SPIN1, GTF2H4, YARS1, MRE11, LRPPRC, SVIL, PPAN, CENPV, RPL37A, MRRF, TMEM237, TXNDC17, CHTF8, PAFAH1B2, CPSF6, CLIC4, MARCKS, GADD45GIP1, CPS1, NCKAP1, PPA1, TRIP6, RPL38, RSL24D1, NUP54, IGHMBP2, NUDT16L1, ABCF1, GTPBP4, ABCC1, MYL9, RPL8, TSLIG3B, STAT1, MCM6, TMOD3, MAP7D1, LANCL1, EDC4, EPB41L1, NIPBL, CASC3, HSP90AB1, XRN2, DYNC1LI1, ACO1, ELOB, FARSA, IGF2BP3, YWHAE, CETN2, HSPA9, DDX47, IDH3A, GPRC5A, ZMYND11, KRR1, PWP2, PDCD6, R3HDM2, SUMF2, LAMTOR5, MRPL38, PFAS, CFL1, UBXN1, SLC38A1, LACTB, IPO8, HECTD4, SMG6, UHRF2, TPI1, WDR12, CHORDC1, LRRC47, PRKCA, RPS12, KIDINS220, ACAA2, STXBP3, TFRC, SRSF6, PUM3, DECR1, ANAPC7, MORF4L2, REXO4, ALDOA, CRIP1, GRIPAP1, LARS1, RPN2, GEMIN4, PTDSS1, EIF2B4, FRYL, SUB1, MRPS25, RBMS2, PAXIP1, ILF2, AGO1, CUL9, RARS1, UBTF, CLK3, RHBDD2, PRPS2, SLC25A11, HNRNPR, SNRNP40, TRIP12, AP3B1, NEFH, POLR2H, HNRNPUL2, MRPL58, STOML2, CYFIP1, NUDT21, LONP1, HNRNPL, ALDH1B1, TAF6, DDX52, SMARCA4, RPS7, CENPC, GAR1, COPG1, LIG3, NUP50, ABHD14B, TSR3, DDX10, ACAT1, CAMK2D, DNAJC7, CAP1, NUP210, SMAP2, H1-10, DSG1, RBM19, LMAN2, DNTTIP2, EHMT2, LYAR, MEMO1, ABCD3, CDK2, GNB2, CPSF2, EXOC1, ACTG1, EIF3F, PSMD7, IGF2BP1, ZMPSTE24, TBL2, ZNF384, PMF1, RSF1, PSMD10, SRPRA, CIT, SLC25A13, AAAS, PDLIM5, GNE, HNRNPD, GEMIN5, THOC2, RPL24, POLR1E, NUP214, ERI1, CASP14, GAPVD1, RANGAP1, S100A6, CUL4A, SLC25A4, RPS19BP1, CCPG1, STT3B, MTHFD1L, UBE4B, ECHS1, UPF2, TSR1, RPS8, PSMC2, PCM1, DNM1L, GTF3C3, FH, CHMP2A, DDX46, PDCD6IP, POLD2, PSMD6, EIF4B, WDR46, CHLSN, MBD1, HTRA2, RRS1, INTS3, CBX1, TRIOBP, MAN1B1, AIMP2, LRRC8A, MRPS22, SERPINB5, ALDH9A1, GFPT1, ADH5, DNTTIP1, NUSAP1, CALD1, GSTM3, MRPL46, POLR1A, NCOA6, SEH1L, PRDX5, PPM1G, NFX1, MRPL1, DDX18, VPS16, SUCLG2, SMARCC2, BANF1, ARHGEF17, H3-7, PPFIA1, LBR, FLII, SLC38A2, PAICS, S100A9, PAF1, PURA, TRMT1L, RBM22, CUX1, MTRR, TFIP11, SH3BP4, DNAJB1, OGDH, TBCB, PGD, LAMP1, ELAVL1, MRPL15, PSIP1, BRAT1, ZNF622, EVPL, OTUB1, TGM2, PLOD1, KAT7, LENG8, RDH11, CNPY2, CPSF7, COPB1, KIF22, GTPBP6, SUCLA2, NUP58, IQGAP2, GPATCH4, PDAP1, NAA10, DNAJC11, CYB5R1, NUBP2, ARL1, SUN1, ATAD3B, HADHA, MTA1, PMPCB, R3HDM1, CAPN2, SORBS2, HDAC1, CLU, RPS9, DBN1, SRCAP, RPL3, LRWD1, CYC1, RPL7A, NMT1, TRIM32, STAT3, TRIM21, ZCCHC17, BSG, RPL30, ZRANB2
